Paper: PMC9596158
Gene lists read by software from the paper's tables and supplementary files (Rummagene). Names were converted to human gene symbols, whatever the organism studied; row order is not kept.

Column: elife-80150-fig2-data1.xlsx-Figure2-source_data_1-Figure_2-source_data_1_The_9_genes_included_in_the_AIDPS; elife-80150-fig2-data1.xlsx-Figure2-source_data_1-Unnamed_1
Caption: 13 cohorts according to the expression files of nine genes included in the AIDPS (**Figure 2—source data 1**)  The nine genes included in the artificial intelligence-derived prognostic signature (AIDPS)
Genes (9): ADM CDCA4 DCBLD2 EREG PLCB4 PRR11 SELENBP1 TGM2 UNC13D

Column: elife-80150-fig4-data1.xlsx-Figure4-source_data_1-Unnamed_6
Caption: published mRNA/lncRNA prognostic signatures to compare the predictive accuracy of AIDPS and these models (**Figure 4—source data 1**)  Details of 86 published mRNA/LncRNA signatures in pancreatic cancer (PACA)
Genes (478): AADAC ABCA5 ABCB4 ABCB6 ACSL5 ADAMTS14 ADH1B ADM AGR2 AGT ALDH3B1 ALKBH5 ALOX15 AMIGO2 ANKRD22 ANLN ANO1 AP1M2 APOL1 AR AREG ARHGAP15 ARHGAP18 ARHGAP30 ARID5A ARNT2 ARRB1 ARRB2 ASPH ASPM ATG16L2 ATG4B ATG4D ATP8B2 AURKA B2M B3GNT3 BAP1 BCAT1 BICC1 BIK BIN1 BIRC5 BLM BLOC1S3 BMAL1 BMAL2 BNIP1 BUB1 C2orf42 C6orf15 CA12 CA4 CA8 CA9 CACNA1H CADM1 CADPS CADPS2 CAPG CAPN8 CASP4 CAV1 CBX7 CBX8 CCDC148 CCDC69 CCNB2 CCNT1 CD1D CD247 CD36 CD44 CD81 CD96 CDA CDC45 CDC6 CDHR3 CDK1 CDK2AP1 CDX2 CEL CELSR3 CENPT CEP55 CHFR CHGA CHMP2B CHST11 CHST12 CHST2 CIT CKAP2L CKLF CLEC2B CMTM6 CNNM3 COL11A1 COL12A1 COL17A1 COL1A1 COL2A1 COL3A1 COL5A2 COL6A3 COL7A1 CPA1 CRABP2 CRHBP CRY1 CRY2 CSNK1D CSNK1E CUL1 CUX2 CXCL10 CXCL11 CXCL5 CXCL9 CYP2S1 CYSLTR1 DBP DCBLD1 DCBLD2 DDIT4 DDX10 DEF8 DENND4B DGKZ DKK1 DLX2 DMRT3 DPY30 DPYD DSG3 E2F7 EEF2 EEF2K EGF EIF2A EIF4E3 EIF4G1 ENO3 ENPP2 EPS8 ERAP2 EREG ERP27 ERRFI1 ESR2 F11 FAM3B FAM3C FAM53B FAM78A FCGR2B FGF10 FGF17 FGF9 FGFRL1 FIGNL2 FILIP1L FTCD FTSJ3 GABARAP GAD1 GALNT10 GALNT16 GART GBP1 GBP2 GBP5 GDF11 GDF9 GH1 GIMAP1 GIMAP7 GMPS GNB3 GPD2 GPR87 GPX3 GRPEL2 GSDMD GSK3B GTF2IRD2 GTF2IRD2B H1-2 H3C10 HBEGF HCLS1 HDAC1 HHEX HLA-DRA HMOX2 HNRNPC HOXA4 HSBP1L1 ICAM3 ICOSLG IDO1 IFI44 IGF2BP2 IGF2BP3 IL10RA IL16 IL18 IL20RB IL22RA1 IL32 IL6R INPP4B INSIG2 INTU IP6K1 IRF1 ISL2 ITGA2 ITGA3 ITGA5 ITGA7 ITGB1 ITGB3 ITGB4 ITGB5 ITGB6 ITGBL1 JTB JUN KANK1 KCTD13 KHSRP KIAA0513 KIF14 KIF20A KIF23 KIF4A KLHDC7B KLHL32 KLK10 KNTC1 KRT6A KYNU LAMA3 LAMC2 LAPTM4A LCN2 LCP1 LDHA LDLRAD1 LGR5 LRIG1 LTBP1 LY6D LYRM1 MACF1 MAP1LC3A MAP3K5 MAP4K4 MBOAT2 MCM3AP MCM7 MCOLN3 MET METTL14 METTL3 MIA3 MICAL1 MMP14 MMP28 MRPL3 MT1G MT1H MT1M MTAP MTHFD1 MUC16 MYC MYEOV MZB1 NCBP2 NCKAP1 NDUFB2 NET1 NMUR2 NOD2 NOSTRIN NPLOC4 NPPA NR0B1 NR0B2 NR1D1 NRP2 NT5E NUSAP1 OAS1 OAS2 OASL P2RY6 P2RY8 PADI1 PAH PAK2 PAK3 PARP1 PDX1 PELP1 PERP PGC PGCKA1 PGK1 PGM1 PGM5 PHKG1 PHLDA1 PI3 PI4KB PLAAT4 PLAU PLAUR PLOD2 PM20D1 PMAIP1 POLD3 POLG2 POLR3H POPDC1 POPDC2 POSTN PPBP PPFIA3 PPM1H PPP1R10 PPP1R15A PPP3CA PRKCB PRLR PROM2 PSMB8 PSPN PTGS2 PTK6 PTPRR PXN PYGL PYHIN1 QDPR RAB24 RAB39B RAB7A RACGAP1 RAPGEF1 RAPGEFL1 RASSF4 RBM14 RBM15 REG3A RFX8 RFXAP RGS16 RORA RORB RPL39L RPSA2 RPTOR RRM2 RTKN2 S100A11 S100A14 S100A16 S100A2 S100P SACK1A SAFB SAT1 SAT2 SCEL SCN11A SDC3 SDC4 SDS SEMA3A SEMA3C SERPINA4 SERPINB5 SERPINE1 SERTAD3 SGSM2 SH3RF2 SHC2 SIRAL2 SKA3 SLA2 SLAMF6 SLC12A2 SLC1A4 SLC20A1 SLC22A17 SLC25A27 SLC25A45 SLC26A11 SLC2A1 SLC2A8 SLC39A8 SLC40A1 SLC45A3 SLC4A4 SLC7A14 SMIM32 SP1 SPAG4 SPINK1 SPINK2 SPOCK1 SPOCK2 SPP1 SPRR1B SPTBN1 SRXN1 SSX2IP SSX3 STAT1 STEAP3 STS STX16 STX2 SULF2 SULT1E1 SUMO1 TERF2 TFAP2C TFG TFRC THBS2 TMED2 TMEM145 TMEM26 TMPRSS3 TMSB10 TNFSF10 TNFSF12 TNNT1 TOP2A TP63 TP73 TPX2 TRA2A TRIM67 TRIO TRPC7 TSC1 TSPAN7 TSPYL4 TUBA1A TUBE1 TXNL4A TYMS UBE2C UGT1A10 ULK1 UNC13B VENTX VGLL1 VIRMA WFIKKN1 WIPI2 XDH YTHDF1 ZNF419 ZNF471 ZNF488 ZNF557 ZNF683 ZNF709 ZNF831 ZPLD1 ZWINT

Column: elife-80150-fig4-data1.xlsx-Figure4-source_data_1-Unnamed_7
Genes (487): AADAC ABCA5 ABCB4 ABCB6 ABL1 ACSL5 ADAMTS14 ADH1B ADM AGR2 AGT ALDH3B1 ALKBH5 ALOX15 AMIGO2 ANKRD22 ANLN ANO1 AP1M2 APOL1 AR AREG ARHGAP15 ARHGAP18 ARHGAP30 ARID5A ARNT2 ARRB1 ARRB2 ASPH ASPM ATG16L2 ATG4B ATG4D ATP8B2 AURKA B2M B3GNT2 B3GNT3 BAP1 BCAT1 BICC1 BIK BIN1 BIRC5 BLM BLOC1S3 BMAL1 BMAL2 BNIP1 BUB1 C2orf42 C6orf15 CA12 CA4 CA8 CA9 CACNA1D CACNA1H CACNA2D4 CADM1 CADPS CADPS2 CAPG CAPN8 CASP4 CAV1 CBX7 CBX8 CCDC148 CCDC69 CCNB2 CCNT1 CD1D CD247 CD36 CD44 CD81 CD96 CDA CDC45 CDC6 CDHR3 CDK1 CDK2AP1 CDX2 CEL CELSR3 CENPT CEP55 CHFR CHGA CHMP2B CHST11 CHST12 CHST2 CIT CKAP2L CKLF CLEC2B CMTM6 CNNM3 COL11A1 COL12A1 COL17A1 COL1A1 COL2A1 COL3A1 COL5A2 COL6A3 COL7A1 CPA1 CRABP2 CRHBP CRY1 CRY2 CRYBG1 CSNK1D CSNK1E CUL1 CUX2 CXCL10 CXCL11 CXCL5 CXCL9 CYP2S1 CYSLTR1 DBP DCBLD1 DCBLD2 DDIT4 DDX10 DEF8 DENND4B DGKZ DKK1 DLX2 DMRT3 DNAH10 DPY30 DPYD DSG3 E2F7 EEF2 EEF2K EGF EIF2A EIF4E3 EIF4G1 ELMO1 ENO3 ENPP2 EPS8 ERAP2 EREG ERP27 ERRFI1 ESR2 F11 FAM3B FAM3C FAM53B FAM78A FCGR2B FGF10 FGF17 FGF9 FGFRL1 FIGNL2 FILIP1L FTCD FTSJ3 GABARAP GAD1 GALNT10 GALNT16 GART GBP1 GBP2 GBP5 GDF11 GDF9 GH1 GIMAP1 GIMAP7 GMPS GNAI3 GNB3 GPD2 GPR87 GPX3 GRPEL2 GSDMD GSK3B GTF2IRD2 GTF2IRD2B H1-2 H3C10 HBEGF HCLS1 HDAC1 HHEX HLA-DRA HMOX2 HNRNPC HOXA4 HSBP1L1 ICAM3 IDO1 IFI44 IGF2BP2 IGF2BP3 IL10RA IL16 IL18 IL20RB IL22RA1 IL32 IL6R INPP4B INSIG2 INTU IP6K1 IRF1 ISL2 ITGA2 ITGA3 ITGA5 ITGA7 ITGB1 ITGB3 ITGB4 ITGB5 ITGB6 ITGBL1 JTB JUN KANK1 KCTD13 KHSRP KIAA0513 KIF14 KIF20A KIF23 KIF4A KLHDC7B KLHL32 KLK10 KNTC1 KRT6A KYNU LAMA3 LAMC2 LAPTM4A LCN2 LCP1 LDHA LDLRAD1 LGR5 LOC102723996 LRIG1 LTBP1 LY6D LYRM1 MACF1 MAP1LC3A MAP3K5 MAP4K4 MBOAT2 MCM3AP MCM7 MCOLN3 MET METTL14 METTL3 MIA3 MICAL1 MMP14 MMP28 MRPL3 MT1G MT1H MT1M MTAP MTHFD1 MUC16 MYC MYEOV MZB1 NCBP2 NCKAP1 NDUFB2 NET1 NMUR2 NOD2 NOSTRIN NPLOC4 NPPA NR0B1 NR0B2 NR1D1 NRP2 NT5E NUSAP1 OAS1 OAS2 OASL P2RY6 P2RY8 PADI1 PAH PAK2 PAK3 PARP1 PDX1 PELP1 PERP PGC PGCKA1 PGK1 PGM1 PGM5 PHKG1 PHLDA1 PI3 PI4KB PITPNA PLAAT4 PLAU PLAUR PLOD2 PM20D1 PMAIP1 POLD3 POLG2 POLR3H POPDC1 POPDC2 POSTN PPBP PPFIA3 PPM1H PPP1R10 PPP1R15A PPP3CA PRKCB PRLR PROM2 PSMB8 PSPN PTGS2 PTK6 PTPRR PXN PYGL PYHIN1 QDPR RAB24 RAB39B RAB7A RACGAP1 RAPGEF1 RAPGEFL1 RASSF4 RBM14 RBM15 REG3A RELA RFX8 RFXAP RGS16 RORA RORB RPL39L RPTOR RRM2 RTKN2 S100A11 S100A14 S100A16 S100A2 S100P SACK1A SAFB SAT1 SAT2 SCEL SCN11A SDC3 SDC4 SDS SEMA3A SEMA3C SERPINA4 SERPINB5 SERPINE1 SERTAD3 SGSM2 SH3RF2 SHC2 SIRAL2 SKA3 SLA2 SLAMF6 SLC12A2 SLC1A4 SLC20A1 SLC22A17 SLC25A27 SLC25A45 SLC26A11 SLC2A1 SLC2A8 SLC39A8 SLC40A1 SLC45A3 SLC4A4 SLC7A14 SMIM32 SP1 SPAG4 SPINK1 SPINK2 SPOCK1 SPOCK2 SPP1 SPRR1B SPTBN1 SRXN1 SSX2IP SSX3 STAT1 STEAP3 STS STX16 STX2 SULF2 SULT1E1 SUMO1 TERF2 TFAP2C TFG TFRC THBS2 TMED2 TMEM145 TMEM26 TMPRSS3 TMSB10 TNFSF10 TNFSF12 TNNT1 TOP2A TP63 TP73 TPX2 TRA2A TRIM67 TRIO TRPC7 TSC1 TSPAN7 TSPYL4 TUBA1A TUBE1 TXNL4A TYMS UBE2C UGT1A10 ULK1 UNC13B VENTX VGLL1 VIRMA WFIKKN1 WIPI2 XDH YTHDF1 ZNF419 ZNF471 ZNF488 ZNF557 ZNF683 ZNF709 ZNF831 ZPLD1 ZWINT
